Paper: PMC7181749
Source: Rummagene, which extracts columns of genes from supplementary tables. Genes are given as human symbols even where the study used another organism, and not in the table's order.

Column: 41598_2020_Article_63792.nxml--Genes
Caption: threshold at 5 × 10−8, one novel genomic risk locus was identified on chromosome 8p**2**  Clinical function annotation of mapped genes on chromosome 8LOXL2ENTPD4ADAMDEC1ADAM7NEFMEBF2BNIP3LADRA1A
Genes (11): BTC CTDSPL2 DSCAM EIF3J FOXP2 MEIS1 MYO1B PAM RASGRF2 SLIT2 SORCS2

Column: 41598_2020_Article_63792.nxml--Symbol
Caption: threshold at 5 × 10−8, one novel genomic risk locus was identified on chromosome 8p**2**  Clinical function annotation of mapped genes on chromosome 8LOXL2ENTPD4ADAMDEC1ADAM7NEFMEBF2BNIP3LADRA1A
Genes (8): ADAM7 ADAMDEC1 ADRA1A BNIP3L EBF2 ENTPD4 LOXL2 NEFM

Column: 41598_2020_63792_MOESM2_ESM.xlsx-insomnia_supplementary_table8-Unnamed_20
Caption: We generated an ICD 9 and ICD**1**  Supplementary information 2
Genes (14): ACBD4 CNIH2 CUL9 DCAKD FOXP2 LIN28B MEIS1 MSRA NMT1 OLFM4 PACS1 PLCD3 PSMC3 SPI1
